Source: Rummagene, which extracts columns of genes from supplementary tables. Genes are given as human symbols even where the study used another organism, and not in the table's order.

Genes (10): ATP5PF F10 F11 F12 F2 F3 F5 F7 F8 F9
Column: molecules-29-01614.nxml-Table_2-Unnamed_0

Paper: PMC11013883
